Paper: PMC9952742
Source: Rummagene, which extracts columns of genes from supplementary tables. Genes are given as human symbols even where the study used another organism, and not in the table's order.

Column: animals-13-00725.nxml--Gene
Caption: directly involved in muscle growth and development, and obtained 20 DEGs associated with them (**Table 2**)  Genes related to muscle development and affected by QKIACTA1ATP1A2CACNG1CAV3CHRNA1DESHRCIGF1JPH1LDB3NFATC2SCXTNNC1TNNC2TNNI1TNNT1TNNT3VGLL2XIRP2CYP26B1
Genes (20): ACTA1, ATP1A2, CACNG1, CAV3, CHRNA1, CYP26B1, DES, HRC, IGF1, JPH1, LDB3, NFATC2, SCX, TNNC1, TNNC2, TNNI1, TNNT1, TNNT3, VGLL2, XIRP2
